Paper: PMC8581305
Gene lists read by software from the paper's tables and supplementary files (Rummagene). Names were converted to human gene symbols, whatever the organism studied; row order is not kept.

Column: JCMM-25-10543-s003.xlsx-Sheet1-Symbol
Caption: of the expression of 218 genes in canines with AF (p < 0.05; Table **[Link]**)  Table S1  Click here for additional data file
Genes (191): PKP3, TGFB1, NMUR2, CMTM5, LDLRAD2, SOCS1, DLX5, NWD1, RHOF, KCNQ3, HMCN2, SDHAF1, TMEM59L, ADAMTS16, SOD3, CUBN, IL25, DUOXA2, REEP2, LRP3, ZC3H12B, SOX17, LEF1, CNR2, TRPV3, CREB3L1, OSR1, CCR7, JUN, HSPB6, KLHL34, TRIM69, DDN, FAM181B, MMP23B, DNPH1, TMEM215, ANKRD2, AHSP, SLC6A14, PCSK1N, MSX1, FOS, ADO, MATN4, FAM124B, CRIP3, RGS9BP, KRT20, CH25H, COL1A1, SOX12, WNT6, INHBB, HK3, MSTN, CAPS2, CLCNKA, HAAO, CRISPLD1, TMPRSS12, RAB38, JUND, CCDC159, CCDC190, LRRC27, PHEX, CTBS, MME, TBXA2R, COL2A1, SCN4A, ELSPBP1, MGAM, FUT4, DACT2, SLC34A3, STMN3, NRTN, HTR3A, ACTN3, RTN4RL2, DIAPH3, LAT, EVA1B, PPP1R3E, FBXL22, TLNRD1, FAM89A, CFD, MMP9, KCP, LAGE3, HOXB2, RNF212B, BCL11B, MYH3, CENPU, SNAI3, GADD45GIP1, ZNF771, KLHL15, FTH1, VPS37D, ZNF219, CTU1, NYAP1, SIX1, DNAJC30, RAB26, MARVELD1, IMP3, FIBIN, TRIM46, MRPS34, PRR5, PTPRN2, ANO3, CPXM2, VWA2, DEPDC1B, LUZP2, TNFRSF12A, BLOC1S3, USP45, MASP1, CLDN23, FAM163B, DLL3, CHST1, ARID3A, CACNA1A, HOXA5, ADRA1D, TMEM171, F2RL3, CTXN1, DHH, LIPG, MOB3C, FMO1, MMRN2, DDAH1, COL13A1, MCEMP1, GIMAP1, TERB2, ASIC4, SLC4A1, CLDN3, HSPB1, DNAAF19, PRAP1, RFPL4A, NDUFAF8, CDHR2, SOX18, BORCS6, SEMA3E, PRSS35, NDUFAB1, GPR68, AVPR1A, LTF, HOXA3, AQP9, KCND2, TGM5, PPP1R35, PGPEP1L, PLPP4, JUNB, KCNIP1, CENPW, HSD11B1L, DNAH11, FHDC1, ZNF672, C1QL1, DCLK3, ESPN, EMX2, LST1, BSND, EGR1, PHLDA1, GRIA1, LRRC3, TMEM160, ATP2C2, SFN

Column: JCMM-25-10543-s002.xlsx-Sheet1-Symbol
Caption: of the expression of 218 genes in canines with AF (p < 0.05; Table **[Link]**)  Table S2  Click here for additional data file
Genes (46): DNER, SCUBE1, IL12RB1, DDX60, TKTL1, SEC14L5, CA3, XCR1, SLC47A1, PPP1R1C, CYTIP, NIPA1, WNT5B, ASB14, ELOVL6, EGFL6, KRT18, MPEG1, GDPD2, MYBPH, SMCO1, CCDC40, SMAD3, CCL5, SOSTDC1, FGFBP1, SLC1A2, EFCAB6, SMIM14, OSTN, LY6G6D, PRKG2, TXNDC2, CASP12, DBH, KIRREL2, FADS6, AADAC, KCND3, TIMP4, CD72, SLC25A45, SLC12A8, SYN1, CYP2A13, ACTL7A
